Gene lists read by software from the paper's tables and supplementary files (Rummagene). Names were converted to human gene symbols, whatever the organism studied; row order is not kept.

Genes (51): CSF1R, CD8A, CD86, STAT1, ITGAX, CD19, CD3D, TGFB1, CCR7, PTGS2, KIR3DL3, STAT5B, NOS2, HLA-DPA1, CD163, HLA-DPB1, KIR2DL4, HLA-DQB1, KIR2DS4, CCL2, CD68, CD79A, CD1C, KIR2DL1, IL10, IL21, MS4A4A, IL13, FOXP3, STAT5A, KIR3DL2, CEACAM8, IL17A, IRF5, STAT6, KIR2DL3, GATA3, IFNG, BCL6, ITGAM, CD2, TBX21, CD8B, HLA-DRA, KIR3DL1, CCR8, NRP1, TNF, CD3E, STAT3, VSIG4
Column: Table1.docx-0-Gene_markers

Paper: PMC12141226
